Source: Rummagene, which extracts columns of genes from supplementary tables. Genes are given as human symbols even where the study used another organism, and not in the table's order.

Genes (11): ATP5PF, F10, F11, F12, F2, F3, F5, F7, F8, F9, MAMLD1
Column: pone.0279663.s002.docx-0-Fragment_No
Caption: to amplify short fragments from COX3, ATP6, COX1, NAD5, NAD4, CYTB, NAD1, RRNL, RRNS (**S1 Table**)  Primers used for amplification of the mitochondrial genome.(DOCX)  Click here for additional data file

Paper: PMC9894431
